Gene lists read by software from the paper's tables and supplementary files (Rummagene). Names were converted to human gene symbols, whatever the organism studied; row order is not kept.

Genes (28): CAD, CCT3, CCT4, CCT5, CCT7, CUL1, EIF2S1, ETF1, GCLM, GSR, KPNA2, LDHA, MCM2, MCM6, NCBP1, PPM1G, PRDX1, PSMA1, PSMB2, PSMD1, PSMD14, RRM1, SERBP1, SRXN1, TFDP1, TXNRD1, USP1, XPO1
Column: 12957_2021_Article_2202.nxml--Gene_name
Caption: regression analysis, 28 genes exhibited an association with patient OS (p < 0.001, Table **3**)  The prognostic gene listTXNRD1TFDP1SRXN1EIF2S1PSMD1PPM1GGCLMKPNA2LDHAMCM6SERBP1RRM1PRDX1PSMB2CCT4MCM2USP1CCT5GSRETF1XPO1PSMD14CADPSMA1CUL1NCBP1CCT7CCT3

Paper: PMC8004398
